Paper: PMC7925148
Gene lists read by software from the paper's tables and supplementary files (Rummagene). Names were converted to human gene symbols, whatever the organism studied; row order is not kept.

Column: jmir_v23i2e19651.nxml--Case
Caption: the comments we collected. The final comment numbers for each case are listed in **Table 2**  Number of network reviews for all casesC1C2C3C4C5C6C7C8C9C10C11C12C13C14C15C16C17
Genes (10): C3 C9 C4A C12orf57 C6 C5 PLAC8 SUPT20H C7 C2
